Paper: PMC13527953
Gene lists read by software from the paper's tables and supplementary files (Rummagene). Names were converted to human gene symbols, whatever the organism studied; row order is not kept.

Column: v1.xml-Table_3-Symbol
Genes (10): ADCY6, CIMAP2, EPHA6, FLNB, GIGYF1, HECTD4, KIF2B, LIN9, STARD10, TDRD1

Column: v1.xml-Table_4-Symbol
Genes (13): ATP5MK, BLTP3A, CD38, COL6A2, DNAH10, ERP27, FDX1, GLIS3, GRIK2, INVS, NACA, SRGN, VMP1
